Paper: PMC12315901
Source: Rummagene, which extracts columns of genes from supplementary tables. Genes are given as human symbols even where the study used another organism, and not in the table's order.

Column: nsa-18-319.nxml-Table_16-Target; nsa-18-319.nxml-Table_17-Protein_Name
Genes (5): CTNNB1, EGFR, ESR1, PTGS2, STAT3
